Paper: PMC4726781
Gene lists read by software from the paper's tables and supplementary files (Rummagene). Names were converted to human gene symbols, whatever the organism studied; row order is not kept.

Column: fphar-07-00001.nxml--Gene_name
Caption: Table **5**  Variants identified by both WES (“pass-filter”) and the iPLEX® ADME PGx PanelABCB1ABCC2ABCG2COMTCYP1A1CYP2A6CYP2B6CYP2C19CYP2C8CYP2C9CYP2D6DPYDGSTP1NAT1NAT2SLC15A2SLC15A3SLC22A1SLC22A2SLCO1B1SLCO1B3SLCO2B1SULT1A1TPMTUGT2B15UGT2B7VKORC1
Genes (27): ABCB1, ABCC2, ABCG2, COMT, CYP1A1, CYP2A6, CYP2B6, CYP2C19, CYP2C8, CYP2C9, CYP2D6, DPYD, GSTP1, NAT1, NAT2, SLC15A2, SLC15A3, SLC22A1, SLC22A2, SLCO1B1, SLCO1B3, SLCO2B1, SULT1A1, TPMT, UGT2B15, UGT2B7, VKORC1
